Paper: PMC9597470 (part 8 of 11)
Gene lists read by software from the paper's tables and supplementary files (Rummagene). Names were converted to human gene symbols, whatever the organism studied; row order is not kept.

Column: Table_4.XLSX-Neuronal_cell_type_specific-Unnamed_266
Caption: (Voineagu et al., 2011; Werling et al., 2016; Figure 2A, Supplementary Figure 3, and **Supplementary Table 4**)  Click here for additional data file
Genes (5): PDE2A, RPS6KL1, SLC5A6, TM2D3, TMEM160

Column: Table_4.XLSX-Neuronal_cell_type_specific-Unnamed_267
Caption: (Voineagu et al., 2011; Werling et al., 2016; Figure 2A, Supplementary Figure 3, and **Supplementary Table 4**)  Click here for additional data file
Genes (5): ATP6V1E1, DCX, GDA, RPUSD1, SLC5A7

Column: Table_4.XLSX-Neuronal_cell_type_specific-Unnamed_268
Caption: (Voineagu et al., 2011; Werling et al., 2016; Figure 2A, Supplementary Figure 3, and **Supplementary Table 4**)  Click here for additional data file
Genes (5): CMAS, PIN1, RSPO2, SLC7A3, ZCCHC12

Column: Table_4.XLSX-Neuronal_cell_type_specific-Unnamed_269
Caption: (Voineagu et al., 2011; Werling et al., 2016; Figure 2A, Supplementary Figure 3, and **Supplementary Table 4**)  Click here for additional data file
Genes (5): CHCHD10, EHBP1L1, RTF1, SLC8A3, UQCR10

Column: Table_4.XLSX-Neuronal_cell_type_specific-Unnamed_270
Caption: (Voineagu et al., 2011; Werling et al., 2016; Figure 2A, Supplementary Figure 3, and **Supplementary Table 4**)  Click here for additional data file
Genes (5): CYFIP2, KCNC1, NRXN2, RUNX1T1, SLC9A6

Column: Table_4.XLSX-Neuronal_cell_type_specific-Unnamed_271
Caption: (Voineagu et al., 2011; Werling et al., 2016; Figure 2A, Supplementary Figure 3, and **Supplementary Table 4**)  Click here for additional data file
Genes (5): CADPS, KCNAB2, MLLT11, RUNX2, SLC9A7

Column: Table_4.XLSX-Neuronal_cell_type_specific-Unnamed_272
Caption: (Voineagu et al., 2011; Werling et al., 2016; Figure 2A, Supplementary Figure 3, and **Supplementary Table 4**)  Click here for additional data file
Genes (5): HSPH1, KIF3C, NRSN1, RXRG, SNX16

Column: Table_4.XLSX-Neuronal_cell_type_specific-Unnamed_273
Caption: (Voineagu et al., 2011; Werling et al., 2016; Figure 2A, Supplementary Figure 3, and **Supplementary Table 4**)  Click here for additional data file
Genes (5): CRYM, PCP4, PLA2G4E, SAMD5, SNX31

Column: Table_4.XLSX-Neuronal_cell_type_specific-Unnamed_274
Caption: (Voineagu et al., 2011; Werling et al., 2016; Figure 2A, Supplementary Figure 3, and **Supplementary Table 4**)  Click here for additional data file
Genes (5): AMN, ATP6V1F, BEX5, SEMA6B, SOCS5

Column: Table_4.XLSX-Neuronal_cell_type_specific-Unnamed_276
Caption: (Voineagu et al., 2011; Werling et al., 2016; Figure 2A, Supplementary Figure 3, and **Supplementary Table 4**)  Click here for additional data file
Genes (5): ATP6V1C1, GABARAPL2, OPRL1, SERPINA3, SP9

Column: Table_4.XLSX-Neuronal_cell_type_specific-Unnamed_277
Caption: (Voineagu et al., 2011; Werling et al., 2016; Figure 2A, Supplementary Figure 3, and **Supplementary Table 4**)  Click here for additional data file
Genes (5): CPNE6, CTSB, MORF4L1, SERTM1, SST

Column: Table_4.XLSX-Neuronal_cell_type_specific-Unnamed_278
Caption: (Voineagu et al., 2011; Werling et al., 2016; Figure 2A, Supplementary Figure 3, and **Supplementary Table 4**)  Click here for additional data file
Genes (5): ATP5MC3, CHD5, FBXW7, SEZ6L, STEAP2

Column: Table_4.XLSX-Neuronal_cell_type_specific-Unnamed_279
Caption: (Voineagu et al., 2011; Werling et al., 2016; Figure 2A, Supplementary Figure 3, and **Supplementary Table 4**)  Click here for additional data file
Genes (5): COX4I1, GDA, NPY1R, SH3BP5, STK32A

Column: Table_4.XLSX-Neuronal_cell_type_specific-Unnamed_280
Caption: (Voineagu et al., 2011; Werling et al., 2016; Figure 2A, Supplementary Figure 3, and **Supplementary Table 4**)  Click here for additional data file
Genes (5): GAS7, GPR83, SH3RF1, SPOCK2, SV2A

Column: Table_4.XLSX-Neuronal_cell_type_specific-Unnamed_281
Caption: (Voineagu et al., 2011; Werling et al., 2016; Figure 2A, Supplementary Figure 3, and **Supplementary Table 4**)  Click here for additional data file
Genes (5): CELSR3, FXYD7, SHANK2, SLC8A2, SYNDIG1L

Column: Table_4.XLSX-Neuronal_cell_type_specific-Unnamed_282
Caption: (Voineagu et al., 2011; Werling et al., 2016; Figure 2A, Supplementary Figure 3, and **Supplementary Table 4**)  Click here for additional data file
Genes (5): RESP18, SIPA1L3, SNU13, SYNPR, UBB

Column: Table_4.XLSX-Neuronal_cell_type_specific-Unnamed_283
Caption: (Voineagu et al., 2011; Werling et al., 2016; Figure 2A, Supplementary Figure 3, and **Supplementary Table 4**)  Click here for additional data file
Genes (5): EPHB6, JPH4, PPP3CA, SLC16A14, TACR1

Column: Table_4.XLSX-Neuronal_cell_type_specific-Unnamed_284
Caption: (Voineagu et al., 2011; Werling et al., 2016; Figure 2A, Supplementary Figure 3, and **Supplementary Table 4**)  Click here for additional data file
Genes (5): NEFM, SIRPA, SLC26A4, SSBP2, TCERG1L

Column: Table_4.XLSX-Neuronal_cell_type_specific-Unnamed_285
Caption: (Voineagu et al., 2011; Werling et al., 2016; Figure 2A, Supplementary Figure 3, and **Supplementary Table 4**)  Click here for additional data file
Genes (5): AP2S1, COX7C, SLC4A7, TCF4, TFR2

Column: Table_4.XLSX-Neuronal_cell_type_specific-Unnamed_286
Caption: (Voineagu et al., 2011; Werling et al., 2016; Figure 2A, Supplementary Figure 3, and **Supplementary Table 4**)  Click here for additional data file
Genes (5): DYNC1I1, FSTL5, GABBR1, SLC9A2, THSD7A

Column: Table_4.XLSX-Neuronal_cell_type_specific-Unnamed_287
Caption: (Voineagu et al., 2011; Werling et al., 2016; Figure 2A, Supplementary Figure 3, and **Supplementary Table 4**)  Click here for additional data file
Genes (5): CYP11A1, ITM2C, NUDT4, SLC9A4, TMEM132E

Column: Table_4.XLSX-Neuronal_cell_type_specific-Unnamed_288
Caption: (Voineagu et al., 2011; Werling et al., 2016; Figure 2A, Supplementary Figure 3, and **Supplementary Table 4**)  Click here for additional data file
Genes (5): CLTC, NRN1, RBP4, SLIT1, TMEM53

Column: Table_4.XLSX-Neuronal_cell_type_specific-Unnamed_289
Caption: (Voineagu et al., 2011; Werling et al., 2016; Figure 2A, Supplementary Figure 3, and **Supplementary Table 4**)  Click here for additional data file
Genes (5): CDS1, SLIT1, SLITRK3, TMEM65, VDAC3

Column: Table_4.XLSX-Neuronal_cell_type_specific-Unnamed_290
Caption: (Voineagu et al., 2011; Werling et al., 2016; Figure 2A, Supplementary Figure 3, and **Supplementary Table 4**)  Click here for additional data file
Genes (5): MYADM, SLC6A17, SLITRK5, TMEM91, TUBB4A

Column: Table_4.XLSX-Neuronal_cell_type_specific-Unnamed_291
Caption: (Voineagu et al., 2011; Werling et al., 2016; Figure 2A, Supplementary Figure 3, and **Supplementary Table 4**)  Click here for additional data file
Genes (5): GDAP1, NAP1L2, NECAB1, SORL1, TNFSF13B

Column: Table_4.XLSX-Neuronal_cell_type_specific-Unnamed_292
Caption: (Voineagu et al., 2011; Werling et al., 2016; Figure 2A, Supplementary Figure 3, and **Supplementary Table 4**)  Click here for additional data file
Genes (5): CELF4, MLF2, RIT2, SOWAHA, TNNT1

Column: Table_4.XLSX-Neuronal_cell_type_specific-Unnamed_293
Caption: (Voineagu et al., 2011; Werling et al., 2016; Figure 2A, Supplementary Figure 3, and **Supplementary Table 4**)  Click here for additional data file
Genes (5): GABRB3, GPRIN3, SPEG, TOX2, ZBTB18

Column: Table_4.XLSX-Neuronal_cell_type_specific-Unnamed_294
Caption: (Voineagu et al., 2011; Werling et al., 2016; Figure 2A, Supplementary Figure 3, and **Supplementary Table 4**)  Click here for additional data file
Genes (5): DISP2, PAK3, SPIN1, TOX3, TTC9B

Column: Table_4.XLSX-Neuronal_cell_type_specific-Unnamed_295
Caption: (Voineagu et al., 2011; Werling et al., 2016; Figure 2A, Supplementary Figure 3, and **Supplementary Table 4**)  Click here for additional data file
Genes (5): CHL1, HCN1, PSMA7, SPINK8, TRIM62

Column: Table_4.XLSX-Neuronal_cell_type_specific-Unnamed_296
Caption: (Voineagu et al., 2011; Werling et al., 2016; Figure 2A, Supplementary Figure 3, and **Supplementary Table 4**)  Click here for additional data file
Genes (5): AK5, SCG2, SRGAP3, TRIM67, VGF

Column: Table_4.XLSX-Neuronal_cell_type_specific-Unnamed_297
Caption: (Voineagu et al., 2011; Werling et al., 2016; Figure 2A, Supplementary Figure 3, and **Supplementary Table 4**)  Click here for additional data file
Genes (5): GABBR2, GRIN2A, NOL4, SSTR3, TSPYL4

Column: Table_4.XLSX-Neuronal_cell_type_specific-Unnamed_298
Caption: (Voineagu et al., 2011; Werling et al., 2016; Figure 2A, Supplementary Figure 3, and **Supplementary Table 4**)  Click here for additional data file
Genes (5): DCLK1, FKBP8, RASGRP2, SSTR4, TTC39A

Column: Table_4.XLSX-Neuronal_cell_type_specific-Unnamed_299
Caption: (Voineagu et al., 2011; Werling et al., 2016; Figure 2A, Supplementary Figure 3, and **Supplementary Table 4**)  Click here for additional data file
Genes (5): ATP6V1G1, RAB3C, SSX2IP, STX3, TTC39B

Column: Table_4.XLSX-Neuronal_cell_type_specific-Unnamed_300
Caption: (Voineagu et al., 2011; Werling et al., 2016; Figure 2A, Supplementary Figure 3, and **Supplementary Table 4**)  Click here for additional data file
Genes (5): CNTN1, PCLO, PEA15, ST7, UBASH3B

Column: Table_4.XLSX-Neuronal_cell_type_specific-Unnamed_301
Caption: (Voineagu et al., 2011; Werling et al., 2016; Figure 2A, Supplementary Figure 3, and **Supplementary Table 4**)  Click here for additional data file
Genes (5): CDC42, NHLH2, SLC4A10, ST8SIA3, UBFD1

Column: Table_4.XLSX-Neuronal_cell_type_specific-Unnamed_302
Caption: (Voineagu et al., 2011; Werling et al., 2016; Figure 2A, Supplementary Figure 3, and **Supplementary Table 4**)  Click here for additional data file
Genes (5): FLOT1, GALNT17, OCIAD2, STIM2, UBXN2A

Column: Table_4.XLSX-Neuronal_cell_type_specific-Unnamed_303
Caption: (Voineagu et al., 2011; Werling et al., 2016; Figure 2A, Supplementary Figure 3, and **Supplementary Table 4**)  Click here for additional data file
Genes (5): BSN, LINGO1, PCLO, STXBP5, USP13

Column: Table_4.XLSX-Glial_cell_type_specific-Unnamed_1
Caption: (Voineagu et al., 2011; Werling et al., 2016; Figure 2A, Supplementary Figure 3, and **Supplementary Table 4**)  Click here for additional data file
Genes (15): AASS, ADGRV1, ATP1A2, C7, CLDN11, ERG28, FGF1, GFAP, GPR17, IL1B, MAG, MOG, NAV3, PRMT2IP, VCAN

Column: Table_4.XLSX-Glial_cell_type_specific-Unnamed_2
Caption: (Voineagu et al., 2011; Werling et al., 2016; Figure 2A, Supplementary Figure 3, and **Supplementary Table 4**)  Click here for additional data file
Genes (15): ABCB9, AQP4, EPN2, GPC5, MEF2A, MOBP, MOG, NDRG2, NT5E, PREX2, SLC44A1, SPMAP1, TASL, TGFBR3, TIMP1

Column: Table_4.XLSX-Glial_cell_type_specific-Unnamed_3
Caption: (Voineagu et al., 2011; Werling et al., 2016; Figure 2A, Supplementary Figure 3, and **Supplementary Table 4**)  Click here for additional data file
Genes (14): ACADVL, ARLN, C19orf38, CST3, CTNNA2, ENPP6, F13A1, HEPACAM, LAMA2, PHLPP1, PLA2G7, PLLP, ST6GAL1, XYLT1

Column: Table_4.XLSX-Glial_cell_type_specific-Unnamed_4
Caption: (Voineagu et al., 2011; Werling et al., 2016; Figure 2A, Supplementary Figure 3, and **Supplementary Table 4**)  Click here for additional data file
Genes (14): ABCA9, ACOT11, AGT, APBB1IP, CASP9, CLDN11, DNAAF9, MYOF, PTPRZ1, RAB31, RORA, SLC1A3, SLC39A12, TF

Column: Table_4.XLSX-Glial_cell_type_specific-Unnamed_5
Caption: (Voineagu et al., 2011; Werling et al., 2016; Figure 2A, Supplementary Figure 3, and **Supplementary Table 4**)  Click here for additional data file
Genes (15): ABCB1, ACSBG1, AQP4, DTNA, IFITM1, IGFBP3, KIAA0930, MAG, MBP, MEF2C, MLC1, QKI, SLC1A3, SOX6, UGT8

Column: Table_4.XLSX-Glial_cell_type_specific-Unnamed_6
Caption: (Voineagu et al., 2011; Werling et al., 2016; Figure 2A, Supplementary Figure 3, and **Supplementary Table 4**)  Click here for additional data file
Genes (15): ABCC3, ACSL3, CARMIL1, CST3, DIO2, F13A1, FDXACB1, FYB1, IGF1, LSAMP, MAL, MAN2A1, PLEKHH1, SEMA5A, TMEM268

Column: Table_4.XLSX-Glial_cell_type_specific-Unnamed_7
Caption: (Voineagu et al., 2011; Werling et al., 2016; Figure 2A, Supplementary Figure 3, and **Supplementary Table 4**)  Click here for additional data file
Genes (14): ABHD15, ACSL6, C1S, C1orf116, DBNDD2, DOCK8, FA2H, FRMD4B, IGFBP5, MMD2, PLEKHB1, SLC14A1, SLC4A4, TNR

Column: Table_4.XLSX-Glial_cell_type_specific-Unnamed_8
Caption: (Voineagu et al., 2011; Werling et al., 2016; Figure 2A, Supplementary Figure 3, and **Supplementary Table 4**)  Click here for additional data file
Genes (15): AAMDC, ACP5, ACSS1, ALDH1L1, AQP4, COL5A3, ERBB3, GPM6A, HBEGF, NXPH1, PLCL1, PLXDC2, SCRG1, SGK2, TGFBR2

Column: Table_4.XLSX-Glial_cell_type_specific-Unnamed_9
Caption: (Voineagu et al., 2011; Werling et al., 2016; Figure 2A, Supplementary Figure 3, and **Supplementary Table 4**)  Click here for additional data file
Genes (15): ACSS2, ADA, ALDOC, BCAN, DPP6, ENPP2, GLIS3, IL23A, ITPR2, LMTK1, MAP3K5, PITPNC1, PLP1, PTGDS, S100A9

Column: Table_4.XLSX-Glial_cell_type_specific-Unnamed_10
Caption: (Voineagu et al., 2011; Werling et al., 2016; Figure 2A, Supplementary Figure 3, and **Supplementary Table 4**)  Click here for additional data file
Genes (15): ABCA2, ADAM33, ADCY2, CMTM5, DOCK4, ITM2C, MAP7, MBP, MT3, NOVA1, NR4A3, NRG3, SLC1A2, SLC6A13, TTPA

Column: Table_4.XLSX-Glial_cell_type_specific-Unnamed_11
Caption: (Voineagu et al., 2011; Werling et al., 2016; Figure 2A, Supplementary Figure 3, and **Supplementary Table 4**)  Click here for additional data file
Genes (15): ABL1, ACSBG1, ADCY7, ADD3, ARHGAP24, CXCL14, CXCL6, CYP1B1, DOCK10, GPR37L1, GPR62, MDGA2, NTM, PARD3B, TMEM144

Column: Table_4.XLSX-Glial_cell_type_specific-Unnamed_12
Caption: (Voineagu et al., 2011; Werling et al., 2016; Figure 2A, Supplementary Figure 3, and **Supplementary Table 4**)  Click here for additional data file
Genes (15): ABTB2, ADK, ADRB2, ASPA, CHRDL1, DCN, DTNA, ENPP2, LRMDA, MACF1, NPAS3, RAMP1, SNTG1, SOX10, TSPAN2

Column: Table_4.XLSX-Glial_cell_type_specific-Unnamed_13
Caption: (Voineagu et al., 2011; Werling et al., 2016; Figure 2A, Supplementary Figure 3, and **Supplementary Table 4**)  Click here for additional data file
Genes (15): ACAT2, AGL, CD300A, DTNA, FN1, FRMD4A, GIMAP4, HEPACAM, LRRC4C, MACF1, MAL, OPALIN, PLA2G5, SLC4A4, TTLL7

Column: Table_4.XLSX-Glial_cell_type_specific-Unnamed_14
Caption: (Voineagu et al., 2011; Werling et al., 2016; Figure 2A, Supplementary Figure 3, and **Supplementary Table 4**)  Click here for additional data file
Genes (15): ADH5, AGO4, AGPAT3, APOE, CEBPD, ERBB3, GRAMD2B, NHSL1, P2RY12, PCDH15, PLAUR, SLC1A2, SLC4A4, ST18, TMEM63A

Column: Table_4.XLSX-Glial_cell_type_specific-Unnamed_15
Caption: (Voineagu et al., 2011; Werling et al., 2016; Figure 2A, Supplementary Figure 3, and **Supplementary Table 4**)  Click here for additional data file
Genes (14): ACTA2, ADAMTS4, ADI1, AGPAT5, AHR, CNTNAP1, GLUL, GRID2, HS3ST4, MMP12, MSI2, MYRF, PIP4K2A, SLC25A18

Column: Table_4.XLSX-Glial_cell_type_specific-Unnamed_16
Caption: (Voineagu et al., 2011; Werling et al., 2016; Figure 2A, Supplementary Figure 3, and **Supplementary Table 4**)  Click here for additional data file
Genes (15): ADO, AHCYL1, AIF1, BHLHE41, BMPR1B, CA10, DPP10, ELMO1, ELOVL7, ISLR, KCNQ3, PADI2, SLC15A2, SLC1A3, STAB1

Column: Table_4.XLSX-Glial_cell_type_specific-Unnamed_17
Caption: (Voineagu et al., 2011; Werling et al., 2016; Figure 2A, Supplementary Figure 3, and **Supplementary Table 4**)  Click here for additional data file
Genes (15): ADSS1, AIFM2, AIM2, CXCL8, ELOVL1, F3, GPC5, MMP16, OSMR, PPP1R14A, RORA, SLC24A2, SLCO1C1, SPARCL1, SRGAP2B

Column: Table_4.XLSX-Glial_cell_type_specific-Unnamed_18
Caption: (Voineagu et al., 2011; Werling et al., 2016; Figure 2A, Supplementary Figure 3, and **Supplementary Table 4**)  Click here for additional data file
Genes (15): AGAP1, AGPAT4, AK3, ALOX5AP, C1R, CCL22, EPAS1, FXYD1, PLP1, PPP1R3G, PPP2R2B, RTKN, SFMBT2, SFXN5, SORBS1

Column: Table_4.XLSX-Glial_cell_type_specific-Unnamed_19
Caption: (Voineagu et al., 2011; Werling et al., 2016; Figure 2A, Supplementary Figure 3, and **Supplementary Table 4**)  Click here for additional data file
Genes (15): AKT2, ALDH9A1, ALOX5, ALOX5AP, BCAS1, BRINP3, CARNS1, CYBB, DCLK2, FMNL2, FZD2, GPM6A, ITPR2, PLXNB3, SRGAP2

Column: Table_4.XLSX-Glial_cell_type_specific-Unnamed_20
Caption: (Voineagu et al., 2011; Werling et al., 2016; Figure 2A, Supplementary Figure 3, and **Supplementary Table 4**)  Click here for additional data file
Genes (15): AKAP10, ALDH7A1, ANGPT4, ANGPTL7, CEND1, CPM, CTNND2, GAL3ST1, LRP1B, MERTK, NPAS3, SIK3, SORL1, TGM2, ZCCHC24

Column: Table_4.XLSX-Glial_cell_type_specific-Unnamed_21
Caption: (Voineagu et al., 2011; Werling et al., 2016; Figure 2A, Supplementary Figure 3, and **Supplementary Table 4**)  Click here for additional data file
Genes (14): ADAM28, ALDOC, ANKRD13A, AP1B1, BCAS1, CAMK1, CD9, COL5A3, GJA1, GJB6, NLGN1, SIRPA, SLCO1A2, TMEM144

Column: Table_4.XLSX-Glial_cell_type_specific-Unnamed_22
Caption: (Voineagu et al., 2011; Werling et al., 2016; Figure 2A, Supplementary Figure 3, and **Supplementary Table 4**)  Click here for additional data file
Genes (15): ALPK1, ANKRD28, APAF1, C3, CD38, CHST11, EDIL3, HAPLN1, KLK6, LY96, MSI2, PLP1, PRKG1, RGS2, SRPK3

Column: Table_4.XLSX-Glial_cell_type_specific-Unnamed_23
Caption: (Voineagu et al., 2011; Werling et al., 2016; Figure 2A, Supplementary Figure 3, and **Supplementary Table 4**)  Click here for additional data file
Genes (15): AMER2, ANLN, APH1B, CPM, DAAM2, DSCAM, EVI2A, FMN2, MAML3, MOBP, PITPNC1, RFX4, SLCO1C1, TGM2, TNFRSF1A

Column: Table_4.XLSX-Glial_cell_type_specific-Unnamed_24
Caption: (Voineagu et al., 2011; Werling et al., 2016; Figure 2A, Supplementary Figure 3, and **Supplementary Table 4**)  Click here for additional data file
Genes (14): AMPD3, ANO10, APOBEC1, CLU, DIAPH2, FA2H, IL1RAPL1, LAMP3, LRRTM4, OMD, PAPSS2, PLA2G4A, RAPGEF4, TNIK

Column: Table_4.XLSX-Glial_cell_type_specific-Unnamed_25
Caption: (Voineagu et al., 2011; Werling et al., 2016; Figure 2A, Supplementary Figure 3, and **Supplementary Table 4**)  Click here for additional data file
Genes (15): ADGRV1, AMT, ANO4, ARHGAP17, CALR, CLDN11, CSF1, CSMD1, CSRP1, FRMD5, GPR37L1, GSN, LDLRAD4, RYR3, SLC15A2

Column: Table_4.XLSX-Glial_cell_type_specific-Unnamed_26
Caption: (Voineagu et al., 2011; Werling et al., 2016; Figure 2A, Supplementary Figure 3, and **Supplementary Table 4**)  Click here for additional data file
Genes (15): AGT, AP3M1, ARHGAP30, ARHGEF10L, CACNB2, CYFIP1, OPCML, PPP1R3C, PRKCQ, PTGDS, SLC25A18, SLC7A2, TMTC2, TNC, TTYH2

Column: Table_4.XLSX-Glial_cell_type_specific-Unnamed_27
Caption: (Voineagu et al., 2011; Werling et al., 2016; Figure 2A, Supplementary Figure 3, and **Supplementary Table 4**)  Click here for additional data file
Genes (15): AP5Z1, ARHGAP4, ARHGEF6, ASPG, CTNND2, DUSP1, EHD2, MAML2, P2RX7, RUNX1, SEMA3D, SFXN5, TF, TLR3, UNC5C

Column: Table_4.XLSX-Glial_cell_type_specific-Unnamed_28
Caption: (Voineagu et al., 2011; Werling et al., 2016; Figure 2A, Supplementary Figure 3, and **Supplementary Table 4**)  Click here for additional data file
Genes (15): ACOT11, ACSBG1, APLP1, AQP4, ARRB2, ATL2, CTNNA3, EEIG1, GALNT6, KCND2, SLC11A1, SLC7A11, SRGAP2C, TNIK, TUBA4A

Column: Table_4.XLSX-Glial_cell_type_specific-Unnamed_29
Caption: (Voineagu et al., 2011; Werling et al., 2016; Figure 2A, Supplementary Figure 3, and **Supplementary Table 4**)  Click here for additional data file
Genes (14): APOD, ARSB, ATOH8, ATP1A2, CCL2, HPSE2, HSPB8, KCNIP4, MYL9, NINJ2, PCDH9, PDLIM2, SYNDIG1, ZBTB47

Column: Table_4.XLSX-Glial_cell_type_specific-Unnamed_30
Caption: (Voineagu et al., 2011; Werling et al., 2016; Figure 2A, Supplementary Figure 3, and **Supplementary Table 4**)  Click here for additional data file
Genes (15): APOD, APOE, ARFGAP3, ARID5A, BAALC, BCL2A1, BMPR1B, CDK18, DCC, GPC5, PDE4B, RFFL, RNF144B, S100A16, SLC9A9

Column: Table_4.XLSX-Glial_cell_type_specific-Unnamed_31
Caption: (Voineagu et al., 2011; Werling et al., 2016; Figure 2A, Supplementary Figure 3, and **Supplementary Table 4**)  Click here for additional data file
Genes (14): APOE, ARHGAP23, BID, BMP7, CLDN11, GPR17, HK3, HSPA2, LUZP2, NRXN1, PRODH, RGCC, RNF220, TBXAS1

Column: Table_4.XLSX-Glial_cell_type_specific-Unnamed_32
Caption: (Voineagu et al., 2011; Werling et al., 2016; Figure 2A, Supplementary Figure 3, and **Supplementary Table 4**)  Click here for additional data file
Genes (15): AOAH, ARHGEF10, BIN2, BMPR1A, COX6B1, DAAM2, GLDN, GLI3, HAPLN2, LHFPL3, LTBR, NCAN, NTM, SCRG1, SHTN1

Column: Table_4.XLSX-Glial_cell_type_specific-Unnamed_33
Caption: (Voineagu et al., 2011; Werling et al., 2016; Figure 2A, Supplementary Figure 3, and **Supplementary Table 4**)  Click here for additional data file
Genes (15): ADAMTS4, ARL2, ATP8B4, BLNK, BMPR1B, CADM1, CLDN9, FMOD, GFAP, GJB1, KAZN, MAGI2, NDRG2, P2RX7, TMEM47

Column: Table_4.XLSX-Glial_cell_type_specific-Unnamed_34
Caption: (Voineagu et al., 2011; Werling et al., 2016; Figure 2A, Supplementary Figure 3, and **Supplementary Table 4**)  Click here for additional data file
Genes (15): ARRDC3, BLVRA, CAPN2, CPT1A, CSRP1, NHERF1, NKAIN2, NRXN1, OGN, PAQR8, PRKG1, RASGEF1C, RUNX3, SFT2D1, SLC35F1

Column: Table_4.XLSX-Glial_cell_type_specific-Unnamed_35
Caption: (Voineagu et al., 2011; Werling et al., 2016; Figure 2A, Supplementary Figure 3, and **Supplementary Table 4**)  Click here for additional data file
Genes (14): ADHFE1, ARSG, BLVRB, CA5B, CCN2, CTH, DPYD, FGF1, HDAC11, IL1R1, INPP5D, LGI3, LSAMP, NDRG2

Column: Table_4.XLSX-Glial_cell_type_specific-Unnamed_36
Caption: (Voineagu et al., 2011; Werling et al., 2016; Figure 2A, Supplementary Figure 3, and **Supplementary Table 4**)  Click here for additional data file
Genes (14): AGPAT1, ASAH2B, BMP2, CA8, COPZ2, CSMD3, LGI3, MBP, MMD2, NALCN, NKAIN3, NKX6-2, NTSR2, SLC7A10

Column: Table_4.XLSX-Glial_cell_type_specific-Unnamed_37
Caption: (Voineagu et al., 2011; Werling et al., 2016; Figure 2A, Supplementary Figure 3, and **Supplementary Table 4**)  Click here for additional data file
Genes (14): AKAP13, ASPA, ATP13A4, BTK, CBR3, CNP, CTSK, FGFR3, MBP, SGPP2, SLC7A10, SOX10, THBD, ZNF98

Column: Table_4.XLSX-Glial_cell_type_specific-Unnamed_38
Caption: (Voineagu et al., 2011; Werling et al., 2016; Figure 2A, Supplementary Figure 3, and **Supplementary Table 4**)  Click here for additional data file
Genes (14): ABLIM1, ADSS1, ATAT1, ATP1A2, C1QA, CECR2, CYBRD1, DAAM2, LAMB1, LPAR6, RYR3, SH3GL3, SLC1A2, VCAM1

Column: Table_4.XLSX-Glial_cell_type_specific-Unnamed_39
Caption: (Voineagu et al., 2011; Werling et al., 2016; Figure 2A, Supplementary Figure 3, and **Supplementary Table 4**)  Click here for additional data file
Genes (14): AHCYL2, ANK3, ATP10B, C1QB, CHRDL1, EPB41L2, FGFR3, GJE1, LYVE1, MAP7, MLC1, NRXN1, SH3TC2, SNAPC2

Column: Table_4.XLSX-Glial_cell_type_specific-Unnamed_40
Caption: (Voineagu et al., 2011; Werling et al., 2016; Figure 2A, Supplementary Figure 3, and **Supplementary Table 4**)  Click here for additional data file
Genes (14): ANKRD44, ANXA4, ATP11A, C1QC, CCDC80, CHST11, DOCK5, GJB1, GLIS3, GRAMD2B, PFDN1, PID1, SLC45A3, SPOCK2

Column: Table_4.XLSX-Glial_cell_type_specific-Unnamed_41
Caption: (Voineagu et al., 2011; Werling et al., 2016; Figure 2A, Supplementary Figure 3, and **Supplementary Table 4**)  Click here for additional data file
Genes (14): ABR, ANLN, ARHGAP26, ATP1B3, C3AR1, CHST2, DLG1, ENTPD2, GABRB1, GAP43, GRIK1, HTRA1, PLEKHB1, TM4SF1

Column: Table_4.XLSX-Glial_cell_type_specific-Unnamed_42
Caption: (Voineagu et al., 2011; Werling et al., 2016; Figure 2A, Supplementary Figure 3, and **Supplementary Table 4**)  Click here for additional data file
Genes (14): ARHGAP22, B3GALT5, C5AR1, CKB, CYBRD1, F3, FRYL, KIF13A, LGALS1, PIM1, PRODH, PRR18, RASSF4, TNNI1

Column: Table_4.XLSX-Glial_cell_type_specific-Unnamed_43
Caption: (Voineagu et al., 2011; Werling et al., 2016; Figure 2A, Supplementary Figure 3, and **Supplementary Table 4**)  Click here for additional data file
Genes (15): B3GNT9, CAMK1, CLDN10, CSF1R, FBXL7, FGF14, INSL3, KCNE5, LAMP2, NEBL, PLLP, SFXN5, TMBIM1, TMEM165, VAMP5

Column: Table_4.XLSX-Glial_cell_type_specific-Unnamed_44
Caption: (Voineagu et al., 2011; Werling et al., 2016; Figure 2A, Supplementary Figure 3, and **Supplementary Table 4**)  Click here for additional data file
Genes (15): BCAP31, CAPN3, CCL20, CLU, CLYBL, CSF2RA, CST3, CYP27A1, FAM20A, GSN, KANK2, SCD, SEZ6L, SLC7A11, ST6GALNAC6

Column: Table_4.XLSX-Glial_cell_type_specific-Unnamed_45
Caption: (Voineagu et al., 2011; Werling et al., 2016; Figure 2A, Supplementary Figure 3, and **Supplementary Table 4**)  Click here for additional data file
Genes (15): ARHGEF4, ARID5B, BET1, C10orf90, CASK, CASP1, CMBL, CX3CL1, HLA-E, KNDC1, PACSIN1, PRUNE2, RANBP3L, ST6GALNAC3, TNC

Column: Table_4.XLSX-Glial_cell_type_specific-Unnamed_46
Caption: (Voineagu et al., 2011; Werling et al., 2016; Figure 2A, Supplementary Figure 3, and **Supplementary Table 4**)  Click here for additional data file
Genes (15): ARHGAP24, ARHGAP26, BFSP2, CARMIL1, CASS4, CD9, CYP46A1, DOCK10, GK, KIAA0040, NAT8, PDE8A, SEMA4D, TLCD1, ZEB1

Column: Table_4.XLSX-Glial_cell_type_specific-Unnamed_47
Caption: (Voineagu et al., 2011; Werling et al., 2016; Figure 2A, Supplementary Figure 3, and **Supplementary Table 4**)  Click here for additional data file
Genes (15): ACSL6, AQP4, BCAN, BPGM, CBS, CCDC50, CD14, CMYA5, DIRAS3, EPB41L2, GABRB1, INAVA, MYO1D, NKX6-2, PTPRJ

Column: Table_4.XLSX-Glial_cell_type_specific-Unnamed_48
Caption: (Voineagu et al., 2011; Werling et al., 2016; Figure 2A, Supplementary Figure 3, and **Supplementary Table 4**)  Click here for additional data file
Genes (15): ADARB2, BTBD16, CCDC88B, CNTFR, CREB5, DGKG, DKK1, KIAA1958, NKAIN3, PBXIP1, PLXNB3, SASH1, SLCO2B1, TMBIM1, ZBTB20

Column: Table_4.XLSX-Glial_cell_type_specific-Unnamed_49
Caption: (Voineagu et al., 2011; Werling et al., 2016; Figure 2A, Supplementary Figure 3, and **Supplementary Table 4**)  Click here for additional data file
Genes (14): AMPD3, BTC, CCDC9, CHN2, COL16A1, DST, DUSP9, FGF12, GRIN2C, MBNL1, MT3, PAQR6, SERPINB1, UGT8

Column: Table_4.XLSX-Glial_cell_type_specific-Unnamed_50
Caption: (Voineagu et al., 2011; Werling et al., 2016; Figure 2A, Supplementary Figure 3, and **Supplementary Table 4**)  Click here for additional data file
Genes (15): ADHFE1, BNC2, CACNA2D4, CCR1, CCR2, CNDP1, CRY2, CRYAB, FGFR3, GJB6, IL1RAP, NACC2, SERPINE2, SPARCL1, ZFPM2

Column: Table_4.XLSX-Glial_cell_type_specific-Unnamed_51
Caption: (Voineagu et al., 2011; Werling et al., 2016; Figure 2A, Supplementary Figure 3, and **Supplementary Table 4**)  Click here for additional data file
Genes (14): AGT, CA2, CACNB2, CCR2, CD74, CSPG5, EMCN, FBXO2, GPM6B, PDGFRA, RFX4, RSAD2, S100B, ST18

Column: Table_4.XLSX-Glial_cell_type_specific-Unnamed_52
Caption: (Voineagu et al., 2011; Werling et al., 2016; Figure 2A, Supplementary Figure 3, and **Supplementary Table 4**)  Click here for additional data file
Genes (14): AHCYL2, CAMK2G, CATSPER2, CD14, CTH, FZR1, GLDC, MEGF11, MFAP3L, MYO1D, SAMSN1, SIRT2, SLC35D2, SP100

Column: Table_4.XLSX-Glial_cell_type_specific-Unnamed_53
Caption: (Voineagu et al., 2011; Werling et al., 2016; Figure 2A, Supplementary Figure 3, and **Supplementary Table 4**)  Click here for additional data file
Genes (15): CADM1, CCDC28B, CCL8, CD163, CLU, CPOX, CTNNBIP1, HHIP, NTNG1, P2RY14, RGS5, SHISA4, SLC12A5, SLC7A2, TBC1D22A

Column: Table_4.XLSX-Glial_cell_type_specific-Unnamed_54
Caption: (Voineagu et al., 2011; Werling et al., 2016; Figure 2A, Supplementary Figure 3, and **Supplementary Table 4**)  Click here for additional data file
Genes (15): CCNJL, CD200R1L, COL11A1, CYP2J2, GJA1, IGFBP4, LY86, MAOA, NDRG2, NTRK2, PAQR6, PDE1C, PLPP2, PRELP, PYGM

Column: Table_4.XLSX-Glial_cell_type_specific-Unnamed_55
Caption: (Voineagu et al., 2011; Werling et al., 2016; Figure 2A, Supplementary Figure 3, and **Supplementary Table 4**)  Click here for additional data file
Genes (14): CCNYL1, CD36, CNP, CYP4V2, DTNA, IL13RA1, LGI3, LPAR1, PDK4, REV3L, RFX4, SDC2, SLC8A1, SPOCK3
